Paper: PMC12322152
Gene lists read by software from the paper's tables and supplementary files (Rummagene). Names were converted to human gene symbols, whatever the organism studied; row order is not kept.

Column: 41416_2025_3058_MOESM1_ESM.pdf-10-Unnamed_0; 41416_2025_3058_MOESM1_ESM.pdf-11-Unnamed_0
Genes (13): MAP2K4 MAPK9 SRC MAPK8 FGFR1 FLT3 MAP2K6 NTRK1 MAP2K7 RAF1 MAPK10 YES1 LCK
